Paper: PMC10094712
Gene lists read by software from the paper's tables and supplementary files (Rummagene). Names were converted to human gene symbols, whatever the organism studied; row order is not kept.

Column: ijms-24-06469.nxml--Gene_Name
Caption: gene. The sequences of all primers used in the real-time PCRs are presented in **Table 2**  Primers for the synthesis of human mRNA fragmentsGAPDHSELENOTSELENOMSELENOFSELENOKSELENOSSELENONDIO2CHOPGADD34PUMABIMCAS-3CAS-4BAXBAKBCL-2ATF-4ATF-6XBPuXBPs
Genes (14): BAK1 BAX BBC3 BCL2L11 DDIT3 DIO2 GAPDH PPP1R15A SELENOF SELENOK SELENOM SELENON SELENOS SELENOT
